Paper: PMC8115900
Source: Rummagene, which extracts columns of genes from supplementary tables. Genes are given as human symbols even where the study used another organism, and not in the table's order.

Column: mgen-7-492-s002.xlsx-S10_DAVID_functional_annotation-ID
Caption: Supplementary material 2  Click here for additional data file
Genes (12): ADM2, AKNA, ASNS, CHAC1, FABP1, FLNC, INHBE, LARP6, NIBAN1, SESN2, SH3BP2, UNC5B
